Paper: PMC8202429
Source: Rummagene, which extracts columns of genes from supplementary tables. Genes are given as human symbols even where the study used another organism, and not in the table's order.

Column: f100dc077851b385b8917fca.xlsx-Table_S3-Supplementary_Table_3_List_of_proteins_included_in_senescence_asssociated_secretory_phenotype_SASP_protein_sets
Caption: as the most significant biological processes that discriminate among these five groups (Fig. 1b; **Supplementary Table 2**)
Genes (171): AARS1 ACTBL2 ACTN1 ACTN4 AGRN AHNAK AKR1A1 AKR1B1 ALCAM ALDOA ALDOC APP ARHGDIA BASP1 BGN C1S C3 CALD1 CALM1 CALR CALU CAP1 CD44 CLEC11A CLIC1 COL12A1 COL6A1 COL6A2 COL6A3 COPA CORO1C COTL1 CST3 CTHRC1 CTSB CTSD CTSZ CXCL1 DPYSL2 ECM1 EEF2 EFEMP2 EIF4A1 EMILIN1 ENO1 ENO3 EZR FBN1 FKBP10 FKBP1A FLNA FLNB FLNC FN1 GANAB GAPDH GDF15 GDI2 GLO1 GPI GSN GSTO1 GSTP1 HEXA HEXB HMGA1 HMGB1 HNRNPA2B1 HSP90AA1 HSP90AB1 HSP90B1 HSPA5 HSPA8 HSPE1 HSPG2 IGF2 IGFBP2 IGFBP3 IGFBP4 IGFBP5 IGFBP7 IQGAP1 KRT10 KRT2 LAMB1 LASP1 LDHA LDHB LGALS1 LGALS3BP LMNA LOXL2 LTBP1 MDH1 MDH2 MIF MMP1 MMP2 MRC2 MSN MYDGF MYH9 MYL6 NID2 NME2 NPC2 NPM1 NUCB1 P4HB PARK7 PDIA3 PDLIM1 PEBP1 PFN1 PGAM1 PGK1 PKM PLEC PLOD1 PLOD2 PLOD3 PLS3 POSTN POTEF PPIA PPIB PRCP PRDX1 PRDX2 PRDX6 PRKCSH PSAP PSMA3 PSMB6 PSME1 PTX3 PXDN QSOX1 RCN1 S100A11 SERPINE1 SERPING1 SERPINH1 SH3BGRL3 SOD1 STC1 TAGLN TAGLN2 TALDO1 TBCA TGFBI THBS1 TIMP1 TIMP2 TKT TLN1 TNC TPD52L2 TPI1 TPM2 TXNRD1 UCHL1 VASN VCAN VCL VIM WDR1 YWHAB YWHAE YWHAQ YWHAZ

Column: f100dc077851b385b8917fca.xlsx-Table_S3-Unnamed_1
Caption: as the most significant biological processes that discriminate among these five groups (Fig. 1b; **Supplementary Table 2**)
Genes (529): A2M ACTN1 ACTN4 ACTR3 ADAM10 ADAM17 ADAM9 ADH5 ADIPOQ AEBP1 AFP AGRN AHCY AHNAK AHSG AK3 AKR1B1 ALDH1A1 ALDOA ANG ANPEP ANXA1 ANXA2 ANXA5 APOD APP AREG ARHGDIA ARPC1B ARPC2 ARPC4 ATP6AP2 AXL B2M B4GALT1 BASP1 BCL10 BCL2 BCL6 BGN BMP2 BMP4 BMP6 BOLA2 BTC C1R C1S C3 CALD1 CALR CALU CASP8 CAVIN1 CCDC80 CCL1 CCL11 CCL13 CCL16 CCL17 CCL18 CCL19 CCL2 CCL20 CCL22 CCL25 CCL26 CCL27 CCL28 CCL3 CCL4 CCL5 CCL7 CCL8 CD14 CD248 CD44 CD59 CD81 CDC42 CDH11 CFH CFL1 CHI3L1 CHI3L2 CHID1 CKAP4 CLEC11A CLEC3B CLIC1 CLIC4 CLSTN1 CLTC CLU CNBP CNN2 CNTF COL12A1 COL15A1 COL18A1 COL1A1 COL1A2 COL3A1 COL4A2 COL5A1 COL5A2 COL6A1 COL6A2 COL6A3 CORO1C CRABP2 CSF1R CSF2 CSF3 CSRP1 CST1 CST3 CST4 CTHRC1 CTSB CTSC CTSD CTSL CTSZ CXCL1 CXCL10 CXCL11 CXCL12 CXCL13 CXCL2 CXCL3 CXCL5 CXCL6 CXCL8 CXCL9 DAG1 DCBLD2 DCN DKK1 DKK3 DPYSL2 DSTN ECM1 EEF1A1 EEF1B2 EEF1D EEF1G EEF2 EFEMP1 EFEMP2 EGF EGFR EHD2 EMILIN1 ENO1 ENPP2 ERAP1 EREG ESM1 ESR2 EZR FAM3C FAS FBLN1 FBLN2 FBLN5 FBN1 FGF1 FGF2 FGF7 FGF9 FHL1 FKBP10 FKBP7 FKBP9 FLNA FLNB FLNC FN1 FSCN1 FST FSTL1 FSTL3 FUCA2 GAL GALNT2 GANAB GAPDH GATD3 GBA1 GBP1 GC GDF15 GDI2 GDNF GLO1 GLRX GM2A GNS GPC1 GPI GSN GSTO1 GSTP1 H2AJ H3C15 H4C1 HEXB HGF HMGB1 HNRNPA1 HNRNPC HNRNPD HNRNPK HSP90AA1 HSP90AB1 HSP90B1 HSPA13 HSPA4 HSPA5 HSPA8 HSPB1 HSPG2 HTRA1 ICAM1 ICAM3 IFNA1 IFNG IGF1 IGF2 IGFBP1 IGFBP2 IGFBP3 IGFBP4 IGFBP5 IGFBP6 IGFBP7 IL10 IL11 IL12B IL13 IL15 IL17A IL1A IL1B IL1RN IL2 IL2RA IL3 IL33R IL4 IL5 IL6 IL6R IL6ST IL7 IL9 ILF2 INHA INHBA IQGAP1 ISLR ITGB1 ITIH5 KDR KITLG LAMA2 LAMA4 LAMA5 LAMB1 LAMB2 LAMC1 LAMC2 LASP1 LDHA LDHB LEP LGALS1 LGALS3 LGALS3BP LIF LMAN2 LMNA LOX LOXL1 LOXL2 LTA4H LTBP1 LTBP3 LTBP4 LUM MAMDC2 MAN1C1 MAP2K2 MAP4 MASP1 MDH1 MDH2 MFGE8 MIF MINPP1 MMP1 MMP10 MMP11 MMP12 MMP13 MMP19 MMP2 MMP3 MMP7 MOXD1 MRC2 MSN MUC16 MVP MXRA5 MYDGF MYH9 MYL12A MYL6 MYL9 NAMPT NBL1 NEU1 NGF NIBAN2 NID1 NID2 NME2 NPEPPS NPM1 NPTX1 NRG1 NRP1 NT5E NTM NTNG1 NUCB1 NUCB2 NUCLEOLIN OAF OLFM1 OSM P4HA1 P4HB PABPC1 PAM PAMR1 PAPPA PARK7 PCBP1 PCNA PCOLCE PDGFA PDGFB PDIA3 PDIA4 PDIA6 PDLIM7 PEBP1 PF4 PFN1 PGAM1 PGF PGK1 PGM1 PI3 PIGF PKM PLAT PLAU PLAUR PLEC PLIN3 PLOD1 PLOD3 PLS3 POFUT1 POFUT4 POSTN PPBP PPIA PPIB PRAP1 PRDX1 PRDX2 PRDX6 PRELP PRKCSH PROCR PRSS23 PSAP PSG5 PSMA2 PSMA4 PSMA5 PSMA7 PSMB4 PSME1 PTK7 PTX3 PVR PXDN PYGL QPCT QSOX1 RAD23B RARRES2 RCN1 RCN3 RECK RGMB RNASE4 RNH1 RPL10A RPL12 RPLP0 RPLP1 RPLP2 RPS12 RPS28 RPS3 RPS8 RPS9 RPSA RRBP1 S100A11 S100A4 S100A6 SCG2 SDC4 SDF4 SELL SELP SEMA5A SEMA6D SEMA7A SERPINA1 SERPINB2 SERPINE1 SERPINE2 SERPINF1 SERPING1 SERPINH1 SFPQ SFRP1 SH3BGRL SH3BGRL3 SIL1 SIRPA SOD1 SOD3 SPARC SPINK1 SPOCK1 SPON2 SPP1 SRPX SRPX2 STAT1 STC1 STC2 SVEP1 SYNCRIP TAGLN TAGLN2 TALDO1 TFPI TFPI2 TFRC TGFB1 TGFB2 TGFBI THBS1 THBS2 THPO THY1 TIMP1 TIMP2 TIMP4 TKT TLN1 TMSB4X TNC TNF TNFAIP1 TNFRSF10C TNFRSF11B TNFRSF18 TNFRSF1A TNFRSF1B TNFSF10 TPI1 TPM3 TPM4 TPST1 TUBA1A TUBA1C TUBB TUBB4B TXN TXNDC17 TXNDC5 TXNRD1 TYRO3 UBA1 UBE2N UBE2V1 UCHL1 UGP2 VASN VAT1 VCAM1 VCL VCP VEGFA VEGFC VEGFD VIM WARS1 WDR1 WNT5A XCL1 XRCC5 YWHAB YWHAE YWHAH YWHAQ YWHAZ ZYX

Column: f100dc077851b385b8917fca.xlsx-Table_S9_Padj_Ranked-Supplementary_Table_9_List_of_SASP_genes_differentially_regulated_in_lung_tissue_from_hamsters_infected_with_SARS-CoV2
Caption: as the most significant biological processes that discriminate among these five groups (Fig. 1b; **Supplementary Table 2**)
Genes (56): AARS1 ACTG1 ACTN4 AHNAK AKR1A1 APP ARHGDIA BASP1 BGN CALR CALU COL12A1 COTL1 CTSB CTSD DPYSL2 EFEMP2 FN1 GSN HMGA1 HSPE1 HSPG2 IGFBP4 IGFBP7 LAMB1 LASP1 LGALS3BP MDH2 MSN MYH9 NID2 NPC2 P4HB PDIA3 PFN1 PLOD1 PLOD3 POSTN PPIA PPIB PRDX1 PXDN RCN1 S100A11 SERPINE1 SERPING1 SERPINH1 TAGLN2 TIMP2 TKT TNC VCAN VCL VIM YWHAB YWHAQ

Column: f100dc077851b385b8917fca.xlsx-Table_S9_Padj_Ranked-Unnamed_4
Caption: as the most significant biological processes that discriminate among these five groups (Fig. 1b; **Supplementary Table 2**)
Genes (123): ACTN4 ADAM9 AEBP1 AHNAK AHSG APP ARHGDIA ATP6AP2 B2M B4GALT1 BASP1 BCL10 BGN CALR CALU CD248 CD59 CD81 CFL1 CHI3L1 CLIC4 CNN2 COL12A1 COL4A2 CTSB CTSC CTSD CXCL12 DAG1 DPYSL2 EFEMP2 EHD2 ERAP1 FBLN2 FBLN5 FKBP7 FN1 FSCN1 FSTL1 FUCA2 GBA1 GDNF GLRX GNS GSN HGF HSPA13 HSPB1 HSPG2 ICAM1 IGFBP4 IGFBP7 IL1A ISLR ITGB1 KDR KITLG LAMB1 LAMC1 LASP1 LGALS3 LGALS3BP LMAN2 MDH2 MFGE8 MINPP1 MSN NIBAN2 NID1 NID2 NRP1 P4HB PCBP1 PDGFA PDGFB PDIA3 PFN1 PGM1 PLAT PLAU PLOD1 POSTN PRDX1 PROCR PRSS23 PSMA2 PXDN RAD23B RARRES2 RCN1 RRBP1 S100A11 S100A6 SELL SELP SEMA6D SEMA7A SERPINA1 SERPINE1 SERPINE2 SERPING1 SERPINH1 SPARC SRPX2 STAT1 SVEP1 TAGLN2 TFPI TFRC TGFB2 TIMP2 TKT TNFAIP1 TNFRSF1A TNFSF10 TXNDC5 UBE2N VCAM1 VCP VEGFC WARS1 YWHAB ZYX
